Source: Rummagene, which extracts columns of genes from supplementary tables. Genes are given as human symbols even where the study used another organism, and not in the table's order.

Genes (5): ATP5PF, F2, F3, F5, F7
Column: foods-11-00570.nxml--Subfraction; foods-11-00570.nxml--Fraction
Caption: The IC50 values of the subfractions of the pomegranate copigment fraction are listed in **Table 15**  Half-maximal inhibitory concentrations (IC50) of the subfractions (F1–F7) of the pomegranate copigment fraction. Results are presented as means ± SD (n = 3–5)Pomegranate copigment fractionF2F3F4F5F6F7

Paper: PMC8871205
